Paper: PMC9448326
Gene lists read by software from the paper's tables and supplementary files (Rummagene). Names were converted to human gene symbols, whatever the organism studied; row order is not kept.

Column: elife-81016-supp1.xlsx-Sheet1-Supplementary_file_1_GJA1_IP-MS_results
Caption: two major clusters of interest, regulation of Ca2+ and ciliogenesis (Figure 7—figure supplement 1, **Supplementary file 1**)  GJA1 IP-MS results.Ciliogenesis genes (bold) and Ca2+ transport genes (italics) are indicated
Genes (225): GLIPR1L1, FASN, TRAF3, TMED4, MLEC, STMN1, SCARB2, ATP1A1, VKORC1, PCYOX1, SCAMP1, PSMD11, RAB5A, HNRNPCL2, ARL6IP5, RETSAT, ITGA5, PSMD2, MYO5A, PPP1R18, TMEM43, KRT9, DIAPH1, SLC30A7, NEDD4L, TPD52L2, LRRFIP2, GAS6, GJA1, NUP153, SDHA, CTSZ, GSR, MAP1B, CD276, ATP6V1C1, LGALS3BP, ELP6, MYADM, DNAJB6, SRPK1, ERGIC3, SPTAN1, SEC31A, SERPINB12, MAN2B2, NPM1, SFPQ, LMNB1, SLC2A1, PSMA3, TGOLN2, CYB5R3, RAB1B, BLMH, ITGB5, IGF2R, GPD2, PSMD4, SH3BP4, TUBB2A, COL27A1, ADRM1, TICAM2, KRT15, HSPH1, SENP5, COL3A1, CAMK2D, DYNC1I2, FAP, LMAN1, HTRA1, SLC25A6, MPRIP, AHCY, PSAP, ALDH3A2, LPCAT2, RPN2, IGLL5, IPO7, BAX, RAB7A, XPO1, RER1, ALB, CD63, PPT1, EEA1, RPS5, RPN1, VDAC1, PDLIM1, ATP6V1E1, ATL3, CD44, PNP, RPS12, HNRNPM, CSN3, RHOA, SEC11A, ATP2A2, USP5, HACD3, ELP5, PSMC5, RAB8A, SLC3A2, MAT2A, CD81, PDLIM4, TMEM106B, MYOF, RPL34, GOLT1B, TMEM109, RAB11A, CAV1, TOMM70, RAB2A, ESD, TFRC, DYNC1LI1, GPR180, DYNC1H1, NSFL1C, TM9SF3, RPL31, FAM3C, ACAT1, MFGE8, GIPC1, ALCAM, GNS, GBF1, B2M, HADHB, FTL, LBR, BCAP31, PDLIM2, FUBP1, FARSB, CALML3, S100A14, TXLNA, HLA-A, RPS10, SCCPDH, ANKS1A, SURF4, ATP5PB, ELP4, RDH11, CRNN, TMED9, SF3B4, ERAP1, TMEM33, COMT, TNPO1, PLBD2, SERPINB3, USP31, SRP68, DDOST, EPHA2, PSMC3, SDF2, UQCRC2, SEL1L, GNAI2, ETFB, TMED10, GCN1, SCFD1, LMAN2, DBNL, ACSL3, DDX60, MRC2, RTN3, RAC1, ST13, TBC1D15, SLC25A3, ITGAV, SPCS2, JMY, S100A8, CBR1, ADAM10, PIGR, SMPD1, IPO5, TRIM21, ADAM9, MOGS, HYOU1, ATP2B1, STX7, EIF4A2, MAN2B1, GOLIM4, PSMB6, EIF3F, ESYT2, PSMA4, NNT, PIP, EIF3H, ITGA3, ESYT1, BPNT2, ERLIN1, HIP1, LTF, CSTB, GLG1, PSMB1, MYH13, ITGA2, CNN2
